Paper: PMC6875393
Source: Rummagene, which extracts columns of genes from supplementary tables. Genes are given as human symbols even where the study used another organism, and not in the table's order.

Column: peerj-07-8077-s007.docx-0-Gene
Caption: were designed using Primer Premier 5.0 software and synthesized by Bioengineering (Shanghai) Co. Ltd. (**Table S1**)  The primer information of qRT-PCR  Click here for additional data file
Genes (7): DCT GAPDH MLANA PMEL SLC45A2 TYR TYRP1
